Paper: PMC6472613 (part 2 of 2)
Source: Rummagene, which extracts columns of genes from supplementary tables. Genes are given as human symbols even where the study used another organism, and not in the table's order.

Column: mmc6.xlsx-Case_4_5-Gene_refGene
Genes (63): MNT USP17L10 NFATC3 LYZL2 COL5A1 KCMF1 IGF2R GCSH ALG6 MYBPC3 BMPR2 FCGBP APBB2 GRM5 OR2J3 MED15 NF1 CLEC4F MUC12 COL6A3 OR2T33 TMEM82 GPRC6A ZBTB16 SELENOW P2RY6 ARFGEF3 TMPRSS6 NPIPA1 PI4KA OR2T2 SPTLC1 SMARCAD1 RMDN2 OR10A7 ANKRD36B CHRNB4 PRH2 SEC61A2 NUTM2A HOXA10 ROPN1B NOTCH4 OTOF NBPF1 ZNF518B TUBA3D CHRNA6 POLA2 BIRC6 PKHD1 NPR3 MROH2A PTEN MTF1 USP32 ITGAX KIR2DL3 KRTAP4-9 ODAD2 CDR2L PSG4 H2BC12

Column: mmc6.xlsx-Case_4_6-Gene_refGene
Genes (53): ACKR4 SERHL2 GOLGA8N EFS CDC27 USP32 PCDHB16 SENP2 PCMTD1 TUBA3D NOTCH2 ANKLE2 H2BC12 MUC4 TMEM131 TIMM23B HRNR KRTAP4-7 TUBB8 ANKRD36B FCGBP NBPF1 COPB1 MAN2B1 NBPF15 NBPF10 OR2T33 PRAMEF4 RAB5A MAP2K4 MUC5B SP140 TRIM51 DDX11 USP17L10 POLD1 NPIPB5 MUC12 MXRA7 LILRA3 GABPA LILRB4 KLHL2 MST1 EPHX4 NBPF12 OR2J3 LILRB2 DND1 NPIPB3 GTF3C5 ZNF676 RGPD3

Column: mmc6.xlsx-Case_5_3-target_gene
Genes (52): MRPL45 CNOT10 NOLC1 GOLGA6L4 SOCS2 NFASC ZNF85 TIMM23B NBPF14 PRDM9 SCN2B SI STRADB FAF1 TRAPPC4 ANKRD36 NBPF9 NRCAM EXOSC10 DUSP26 GTF2IRD2B CTTNBP2 OR10H2 SLC5A7 PTTG1 ABHD17A NBAS LATS1 CEP126 KMT2C ERCC3 MUC19 BCAS1 SV2B TPTE2 GAB2 DNAH9 RRBP1 ARHGAP23 CBS ZNF208 ITPR2 NBPF1 RGPD4 PCMTD1 PCDHB10 COX10 PTH2 POTEC TPSAB1 OR10G9 ZSWIM2

Column: mmc6.xlsx-Case_5_3-Gene_refGene
Genes (63): GOLGA8K CBS XKR6 SOCS2 GOLGA6L4 TPSAB1 CDC14C MAP6 SV2B OR2L3 NFASC CEP126 OR10G9 MUC19 ERCC3 CTTNBP2 NBPF10 ITPR2 EXOSC10 ARHGAP23 SI NBPF1 ANKRD36 POLR2J3 ZSWIM2 SLTM CYP2B6 NBAS TPTE2 CNOT10 CYP2A6 ZNF208 STRADB RGPD4 PTH2 TIMM23B PCMTD1 NRCAM DNAH9 TRAPPC4 NOLC1 POTEC PRDM9 OR10H2 COX10 PTTG1 BCAS1 LATS1 MRPL45 ZNF85 RRBP1 GOLGA8J DUSP26 FAF1 PCDHB10 ABHD17A SLC5A7 GAB2 HCAR2 ITIH4 KMT2C SCN2B NBPF8

Column: mmc6.xlsx-Case_5_5-target_gene
Genes (60): ROR2 DUSP10 MYPN SCAF1 IGF2R CCDC59 MST1 MIER1 LAMB1 PCMTD1 GOLGB1 CYP4F22 SNX4 NF1 CNOT1 PSG1 NLGN4X SMAD2 ATG2B PI4KA CCNG2 MRPL45 FCRL1 SPG7 DSP DHDDS SLC12A6 GLRA2 LYZL1 IRF7 OR4F17 PIGV TAMALIN PTBP1 ZDHHC11 SOD2 COX10 AP1M2 NPAS1 SPOP OR5D3 GOLGA6L4 HIP1 IFT74 RGPD8 FRG1 ZNF888 ZNF169 ZSWIM2 BRD9 TCHP BPIFB2 GTF3C3 DNAH7 KMT2D TRIM49C NBPF1 CELF2 NPHS1 MUC19

Column: mmc6.xlsx-Case_5_5-Gene_refGene
Genes (68): ZFP28 GLRA2 NLGN4X MUC19 HCAR2 GTF3C3 MDC1 IFT74 KMT2D CELF2 TRIM49C SPG7 MYPN SPOP DUSP10 FETUB HAT1 RFPL3 FRG1 ZDHHC11 DHDDS TAMALIN BPIFB2 GOLGA6L4 PCMTD1 MFSD12 SCAF1 LAMB1 NBPF1 GOLGB1 AP1M2 PIGV GAREM1 PTBP1 MST1 ROR2 ASPH PSG1 ZSWIM2 LRRC74B SNX4 CYP4F22 NF1 NPHS1 CNOT1 TCHP BRD9 NPAS1 SLC12A6 RMDN1 DNAH7 HSPA6 IGF2R MIER1 SMAD2 DRD5 LYZL1 PI4KA ATG2B COX10 FCRL1 CDC14C NUTM2A DSP MRPL45 ZNF169 IRF7 HIP1

Column: mmc6.xlsx-Case_5_7-target_gene
Genes (70): NBPF1 OR13C2 GOLGA6L4 IGSF9 PIWIL1 SUDS3 PCMTD1 TTLL8 NOTCH2 IFNA10 CYP2D7 DPY19L2 IGFN1 AWAT2 ZSWIM2 MACIR POTEI MUC19 OR2T2 TMEM209 WHAMM FRG1 FOXK2 POLE KMT2C CPA4 PAX5 EPB41L4B FCRL4 EIF5B CSNK1G3 LRRC37A3 POTEM OR10G7 PCDHB2 ANKRD36C PIK3CB TPTE2 CD200R1L OBP2B FBXO40 DMD DDX50 OR4F17 GALNT9 COX10 SCN9A RANBP2 TPSAB1 SOD2 BRD9 CNTNAP3 EIF3L BMP2K WDR19 MEAK7 MUC16 TMEM203 HAVCR2 PSG1 ASH1L MROH2B PCDHB10 RNFT2 POTEC CLCNKA ZBTB7B NCOR2 MST1 GEMIN5

Column: mmc6.xlsx-Case_5_7-Gene_refGene
Genes (85): OR13C2 OR2T2 MUC16 KMT2C FKBP9 FOXK2 SSMEM1 EIF3L OBP2B ZSWIM2 ZNF7 RANBP2 DDX50 NBPF1 LRRC74B OR2L8 TMEM203 PAX5 OR5H1 CYP2D7 NOTCH2 HP NUTM2A POLE PCDHB2 IGFN1 IGSF9 SCN9A PCMTD1 ALPP PIWIL1 GOLGA6L4 ETV4 OR1B1 POTEI TPSAB1 MUC5B RNFT2 PIK3CB LRRC37A3 HRNR TPTE2 EPB41L4B NCOR2 DPY19L2 OR2L3 ZBTB7B CLCNKA IFNA10 MST1 COX10 MUC19 ERF GEMIN5 ZNF799 MACIR HAVCR2 FCRL4 CPA4 BMP2K FRG1 FBXO40 MEAK7 HIRA MAN2B1 POTEM NBPF10 OR10G7 PSG1 SUDS3 CSNK1G3 PCDHB10 CD200R1L DMD BRD9 WHAMM PCDHGA3 GALNT9 CNTNAP3 MROH2B POTEC AWAT2 ASH1L EIF5B CYP2B6

Column: mmc6.xlsx-Case5_Indel-Gene_refGene; mmc6.xlsx-Case5_Indel-Gene_ensGene
Genes (8): CNTLN PNLIP KMT2D TANC1 RYR2 MUC19 TNNI2 AXDND1

Column: mmc6.xlsx-Case_6_2-Gene_refGene
Genes (59): IFT27 GBA3 OR4C6 PRSS56 RPL11 NBPF1 PYROXD1 SIGLEC11 PI4KA ORM2 POU4F2 LILRB4 ITGA5 ZFPM2 PRAMEF1 HRNR OR6B2 SMR3A NBPF11 IGFN1 NDUFV2 SACK1A TTN AIM2 USP18 H2BC14 STK35 SLC35A1 HSP90B1 MUC12 WIZ KCNC4 KMT2D TPSAB1 ZC3H15 SLC35G6 NBPF8 ANKRD36 ATXN7L2 CDC14C PRB2 TOE1 NBPF3 SERHL2 OR2T33 AQP10 KRT6C EPHB6 ATAD3C USP8 HEXA LEMD2 TPTE2 ZNF181 MUC5B DIAPH2 CELSR2 FAM153A CELA1

Column: mmc6.xlsx-Case_6_5-Gene_refGene
Genes (85): CDHR5 NPAP1 ORM2 TDRD6 NCF2 ROPN1B POTEE WDR26 CCDC138 NDUFV2 C1R TTN ZPBP2 NBPF1 SORBS1 MUC5B OBSCN PCMTD1 DNAH2 TENM1 LINGO2 TPSAB1 KRT8 SDK1 LTBP4 DMD ZNF175 TRIO PYROXD1 LGALS9C SPON1 CTAGE9 COL22A1 WTAP SIMC1 SPRR2E MUC12 CHN1 NELL1 KRTAP4-7 STAB2 GLRA2 SLC35G5 OTOA FRG2B ITPR2 NIN FHIP2A PAM SLC25A52 CELA3B MICU2 RABEPK LRRFIP2 PIEZO1 ELF1 OR6B2 MYH7 FOXM1 USP40 UBE2E1 RUBCNL RADIL PAX2 NPIPA5 NBPF12 NBPF8 NBPF10 RAD51 KRTAP9-2 FRMD8 PHKA1 VNN2 ACVR1C FRG1 AQP10 KMT2D ECE2 CYP2A6 LACTB CYP11B1 ABHD17A FUT3 OR11H2 EPB41L3

Column: mmc7.xlsx-Case_1-target_gene
Genes (108): SEMA3A DUOX2 CYP4F2 ADAM2 OR52I2 MCM8 RETSAT RGS12 CHRFAM7A ARHGAP23 TMEM201 GBP4 RPL5 THADA AMDHD1 ZNF845 ZNFX1 SLC12A4 SPOP TPSAB1 AGAP2 COL3A1 SIM1 OR10G9 ALX4 NBPF14 LTN1 ACTR3B IGFN1 KRTAP9-2 TMEM175 MYBPHL LRP1 TMEM169 LYZL2 NEU2 POTEG PBRM1 PRR16 RYR3 ETV3 BCORL1 KIF21B TNC BCLAF1 CFHR3 USP33 PSG11 IL6ST KRTAP4-11 NDUFAF6 SLC35G5 RHPN2 OR11H12 ZIC1 TCP11L2 PCDHB12 KRT8 MFAP4 EXD3 ALPG KRTAP3-3 PGGHG RBMXL2 PRTG PITPNM2 FCHSD2 TMPRSS4 UBE4A CABP2 COL7A1 HS6ST1 DLGAP4 EPHA2 RPE65 WDR7 FOXD4L1 VN1R4 FBLN1 KRTAP4-7 GPN2 PCMTD1 PTER PCDH15 SIDT2 KRTAP9-9 MARF1 PCDHB11 KIF27 CAPN13 EXOC7 QSOX2 BOD1 LINGO3 MUC4 OCA2 LUZP1 TLR4 ABCA4 SLC7A10 GLTP GAK AKAP8L SHOX NBPF11 ALPK3 TUBGCP6 ELP1

Column: mmc7.xlsx-Case_1-Gene_refGene
Genes (137): KIF27 RETSAT KRT8 EPHA2 TPSAB1 SLC12A4 OR51A2 MUC4 ADAM2 TLR4 RBMXL2 LRP1 PRTG HCAR2 POTEG CHRFAM7A RHPN2 ALPK3 OR10G9 SEMA3A PCDHB12 CYP4F2 FBLN1 ZNFX1 LINGO3 ABCA4 RPE65 PGGHG ETV3 PRB2 TMPRSS4 LUZP1 TMEM169 HRNR KRTAP3-3 KIF21B QSOX2 USP33 VN1R4 CABP2 ALX4 TUBA3D USP17L1 POTEH AKAP8L TMEM175 RPL5 CFHR3 PCDHB11 FDXACB1 LTN1 OR2AK2 NBPF11 RYR3 CACNA1C FLG MARF1 CTAGE6 GPN2 C1QTNF9 TBC1D26 LYZL2 NDUFAF6 DUOX2 ELP1 MFAP4 PITPNM2 OR52I2 RGS12 TNC COL7A1 PRR16 KRTAP4-7 FCHSD2 RAB6D IL6ST AMDHD1 OR5H1 GBP4 MST1 OR11H12 ALPG MCM8 BOD1 TMEM201 GAK TUBGCP6 PVRIG ARHGAP23 KRTAP9-2 SHOX SIM1 WASHC1 KRTAP4-11 FOXD4L1 ADAM21 PCDHA9 NEU2 CAPN13 SLC7A10 POTEE LRRC37A3 PCMTD1 GLTP PTER SIDT2 GSTM1 SPOP WDR7 PBRM1 SLC35G5 PSG11 BCORL1 EXD3 ACTR3B DLGAP4 AGAP2 RBM14 MYBPHL ZIC1 UBE4A SMCO3 IGFN1 OCA2 COL3A1 TCP11L2 NBPF10 ZNF468 RFPL3 HS6ST1 EXOC7 ZNF845 PCDH15 BCLAF1 THADA KRTAP9-9 NBPF8

Column: mmc7.xlsx-Case_2-target_gene
Genes (164): TMEM143 CCDC170 ZFHX3 DZANK1 MRTFB ZFTA SERPINB13 ABCC8 TMPRSS2 RP1 KIF17 ANKRD36 ZNF676 RESF1 RNF213 TRANK1 FCGBP SPOP OTUD4 AKR1C1 POU3F2 EPHB6 OBP2A OR9G1 LRSAM1 FCRL3 WNK4 SORCS1 EML5 PACS2 ZBTB10 CELSR3 FNDC3B C22orf31 MEGF6 OR2T33 ACOT11 ITIH1 ZNF835 OR4A15 RUNX3 RAB1A SEC23A CROCC CTSF MUC4 MKNK2 KMT2C SLC34A1 FBXW9 ZBTB20 MEIOB CPEB4 PTPRF OR2F2 ZFP36L1 PCGF6 FOXD4L1 POLR3G GLP2R CARD11 HS6ST1 OTOG SCRIB MYO3A MARCO RHPN2 MUC12 GCSH CDC27 UNC93A BMP2K PCDHB2 MYO18B SUMF1 PCDHB12 CLCNKA IL3 ANKRD2 ODAD2 RAP1GAP2 KRTAP4-3 OR10G4 SKIC2 KMT2B OTOL1 ZNF98 SLC25A14 ITPRID1 AQP7 OTOP1 FBXW10 PLEKHG1 OR2T8 ZNF385D WDR75 GARIN5B MC2R MS4A6A IQGAP1 MMP16 FAT4 MCM9 ZNF354B NPIPB6 STC1 OR2T2 GTF2H3 B3GAT2 RAI1 STARD9 MAPKAP1 TRIM48 GBA1 PCMTD1 ZBTB6 ERC2 FAM241A LGALS7B NBPF3 FNDC1 PUF60 USP35 ARHGAP11A ABCF2 IQSEC3 TMEM128 TBL1Y PEX1 PTH2 ANKS1B FRG1 PIP5K1A POLR1A TMEM108 UBAP2L MFSD11 PCID2 AMBN POU3F1 KHDC4 SRSF9 AAGAB SMG6 CNTNAP3 PRAMEF2 PTPRG ADAMTS20 COL11A1 ZNF705B ST8SIA2 CSMD3 CALD1 POTEH AGAP6 PXDNL AHNAK2 SIMC1 FGF3 ADCY8 SPAG17 PYGL CFHR2 NHLRC2

Column: mmc7.xlsx-Case_2-Gene_refGene
Genes (204): USP35 ABCF2 OR10G4 ST8SIA2 ITPRID1 RAP1GAP2 KRTAP10-6 OR2T2 ZBTB10 TMPRSS2 ODAD2 FOXD4L1 OTOP1 GUCY2C MFSD11 AMBN ERF PCID2 TRIM48 ZBTB20 CDC27 POLR1A SMG6 NCF1 OR2T8 GBA1 PTPRF PNMA8B PCDHB12 KMT2B DRD5 MYO3A CSMD3 NPIPB6 PACS2 POU3F2 PTPRG SPAG17 ZNF835 ADAMTS20 MRTFB CLCNKA ANKRD36 SLC25A14 MYH11 PCGF6 MARCO LGALS7B RAB1A MYOM3 PRPF40B SLC34A1 STARD9 PCMTD1 SCRIB CPEB4 FAM241A TANC2 TEN1 CFHR1 OR2F2 MUC4 IQGAP1 ZFP36L1 NDUFV2 WNK4 HOXA13 ZNF385D COG1 RAMAC ADAMTS5 COL11A1 MEGF6 TMEM108 EPHB6 BMP2K BANK1 KHDC4 PIP5K1A C1QTNF9 FRG1 TAF1L POTEH ASIC5 PYGL SORCS1 PEX1 TMEM143 CELSR3 RHPN2 SUMF1 DYNC1H1 AGAP6 MAPKAP1 AGAP5 RNF213 CACNA1C CROCC SIRPB1 DZANK1 FNDC3B ERVV-1 C22orf31 EML5 GTF2H3 MC2R FAT4 IL3 KRTAP4-3 PCDHB2 TBL1Y RAB27B RAI1 B3GAT2 GCSH CARD11 POLR3G PXDNL CCDC170 ZNF705B SLC25A51 IQSEC3 RP1 ZNF98 GLP2R ATP10D MUC12 RESF1 MS4A6A RUNX3 MEIOB ZNF676 OTOG ANKRD2 VCAN ZFHX3 AQP7 KRTAP10-2 ZNF285 MCM9 FNDC1 CCDC183 AHNAK2 FBXW10 ARHGAP11A LRSAM1 FGF3 STC1 ZNF354B MKNK2 SRSF9 SEC23A FCGBP ABTB3 PUF60 PRAMEF2 MYO18B SLC35G6 NHLRC2 HS6ST1 FCRL3 PLEKHG1 KIF17 ZBTB6 PTH2 GARIN5B IPO11 PKD1L1 ITIH1 FBXW9 NBPF3 TMEM128 SIMC1 MMP16 CTSF ANKS1B HRNR AAGAB CFHR2 TRANK1 SKIC2 KMT2C UBAP2L OTUD4 OR4A15 ZFTA SERPINB13 OR2T33 ABCC8 UNC93A CNTNAP3 OBP2A AKR1C1 WDR75 CALD1 ACOT11 OTOL1 POTEE TAS2R46 POU3F1 APC ERC2 ADCY8 SPOP

Column: mmc7.xlsx-Case_3-target_gene
Genes (51): CSPG4 LRP1B KRTAP9-6 KRT6B FCGBP RUNX3 NANOGNB ZSWIM9 NOTCH4 KPRP CLEC18B CR2 PI4KA UNC93A FBXO8 PRAMEF4 ZIC2 CGB7 MAGED2 HYDIN BCLAF1 USP8 PIWIL1 SCCPDH KCNJ1 GOLGA6C RAD23A BMP2K KMT2D SEH1L IGFN1 TUBGCP5 CD4 SHC3 OR7G3 SCN9A MT1HL1 IQUB POTEM MUC12 RIN3 CD1D RFPL4AL1 FRG1 BAZ2A ATN1 AAK1 SLC6A3 PFN3 HHEX CASD1

Column: mmc7.xlsx-Case_3-Gene_refGene
Genes (67): RIN3 ZSWIM9 MUC12 SLC6A3 BMP2K IGFN1 OR7G3 FBXO8 SCCPDH IQUB SEH1L KMT2D KRT6B GOLGA6C SHC3 KPRP MT1HL1 ATN1 RAD23A RUNX3 NANOGNB NBPF10 TUBA3D TAGAP PFN3 HSPA6 BAZ2A SCN9A PIWIL1 POTEM CD4 CGB7 MAGED2 LRP1B HRNR HYDIN PEX19 NOTCH4 PRAMEF4 OR2AK2 CYP2A6 FCGBP CSPG4 CASD1 SLC35G6 AAK1 LRRC37A3 BCLAF1 HHEX CLEC18B CR2 CD1D TTN TMEM14B ZIC2 MADCAM1 RFPL4AL1 PI4KA UNC93A KCNJ1 USP8 POTEE KRTAP9-6 CYP11B2 FRG1 TUBGCP5 NAP1L5

Column: mmc7.xlsx-Case_4-target_gene
Genes (128): ANKLE2 DNAJC9 CNTNAP3 PSMD1 ODAD2 CHRNB4 KRTAP4-9 TUBB8 TRIM4 TRIM51 DLG2 GPR37 NBPF12 MUC16 OR10A7 RGPD3 COL6A3 KIAA2013 PCDHGA1 NFATC3 MYH13 EFS PKHD1 DDX11 RUMY4 XCL2 SENP2 OR10G4 OR2J3 AHNAK2 NBPF15 LILRA3 NRIP1 POTEJ TEKT1 LILRB4 IGF2R PCDHB10 GON4L KRTAP5-5 NEFM GRM5 MUC4 CYP2A13 ERGIC3 DRD1 FCGBP ZGRF1 HRG USP32 ARFGEF3 KIF2B NBPF14 CSTA CSH1 ABCA2 SMARCAD1 MUC12 OR2T8 PCDHB16 RFPL4A PLCL2 RANBP2 FANCD2 CHST8 DIP2C EPX ZBTB16 NPIPB5 AQP7 MYBPC3 GPRC6A OTOF SLC7A3 TNXB ANKRD36B OR7A10 NPR3 SLC30A9 PAQR8 NPIPA1 PRAMEF1 CACNA1S ZNF628 NOTCH2 ZNF518B MROH2A OR5K1 PAK2 GTF3C5 OR2T33 PCMTD1 ALG9 PRAMEF4 POM121 ARHGAP26 ALG6 NCOR1 NUP50 KIAA1549L TIAM2 NOTCH4 FBLN2 CACNA1F CDC27 HTR4 GRIA4 PRAMEF12 KRTAP9-4 COL5A1 KLHL2 OR5H14 P2RY6 PPIAL4A H2BC12 FAT4 OR2T2 ARHGEF19 NOVA2 TMEM176B ZNF676 RSPH14 KRTAP4-7 IL27 CDR2L TMPRSS6 FNDC1 TRIM48

Column: mmc7.xlsx-Case_4-Gene_refGene
Genes (164): PCDHGA1 OTOF TMPRSS6 LILRA3 COL5A1 TRIM4 CSTA PLCL2 DRD1 IL20RB MYBPC3 NUP50 FAT4 OR2T2 IL27 CACNA1F FCGBP ZNF493 TEKT4 NRIP1 RFPL4A ZNF518B PCDHB16 SMARCE1 SLC30A9 SLC7A3 CACNA1S RANBP2 SCAF8 MUC12 NEFM NBPF12 TSSK1B HRG CYP4A22 CYP2A13 COL6A3 ACKR4 GPR37 ALG9 SPATA31A3 DLG2 DIP2C ARHGEF19 MUC4 KIF2B G6PC2 FLRT3 FANCD2 OR10G4 TUBB8 ANKRD36B KRTAP4-7 NPIPB5 GRIA4 MUC16 NOTCH4 RHOXF1 OR2T8 POTEJ FNDC1 CHRNB4 NBPF8 PAQR8 FBLN2 HOXA10 HRNR NOTCH2 KRTAP10-4 GON4L USP32 ARFGEF3 NBPF10 ZNF676 TEKT1 ZBTB16 IGF2R PRAMEF12 NUTM2A KIAA2013 NBPF15 ANKLE2 P2RY6 MROH2A DND1 CHST8 ZNF285 AHNAK2 ZNF468 ARHGAP26 MUC5B TIAM2 KLHL2 NPR3 KRTAP4-9 ABCA2 RSPH14 TNXB KIAA1549L PKHD1 ODAD2 APBB2 XCL2 EPX CSH1 RMDN2 ZGRF1 LARP6 USP17L10 KRTAP10-5 HTR4 PRAMEF1 AQP7 CDC50B ADAM21 PAK2 CEP170 OR51A2 OR2J3 DNAJC9 H2BC12 OR2T33 EFS OR5H14 SENP2 CDR2L NFATC3 OR5H1 SLC35G6 MYH13 RGPD3 SMARCAD1 KRTAP5-5 TMEM176B TRIM51 NCOR1 LILRB4 TUBA3D KRTAP9-4 GTF3C5 ALG6 PRH2 PCDHB10 OR7A10 GPRC6A MST1 GOLGA8J OR5K1 GRM5 OR10A7 DDX11 REG3A PSMD1 PRAMEF4 ZNF628 NOVA2 POM121 CDC27 ANKRD13A TRIM48 ERGIC3 NPIPA1 CNTNAP3 PCMTD1

Column: mmc7.xlsx-Case_5-target_gene
Genes (92): NBAS TMEM203 POTEC ARHGAP23 OR13C2 SV2B OBP2B CTTNBP2 SLC5A7 PSG1 FCRL4 TRAPPC4 SNX4 OR10G7 NRCAM CNOT1 WHAMM OR10H2 EPB41L4B RANBP2 OR10G9 DNAH9 NBPF1 FBXO40 IGFN1 ZDHHC11 IFT74 SI SMAD2 LAMB1 TRIM49C ASH1L LRRC37A3 DNAH7 TPTE2 AP1M2 PTBP1 PTH2 MIER1 CNOT10 MEAK7 PIWIL1 LATS1 PCDHB10 PRDM9 ANKRD36 ABHD17A GALNT9 KMT2C ZNF208 OR2T2 FAF1 FCRL1 TCHP PIGV PCMTD1 HAVCR2 CLCNKA GLRA2 MROH2B GOLGB1 GOLGA6L4 MACIR GAB2 PCDHB2 BMP2K COX10 CEP126 SCN2B GTF2IRD2B SPOP SOCS2 POTEI BCAS1 CNTNAP3 NPHS1 ZBTB7B RGPD8 IFNA10 DUSP26 IGF2R EIF3L ERCC3 GTF3C3 EIF5B DSP PTTG1 IRF7 CSNK1G3 HIP1 ROR2 MUC19

Column: mmc7.xlsx-Case_5-Gene_refGene
Genes (113): OR10G9 EIF5B LATS1 GAREM1 OR2T2 PTBP1 NBPF10 FAF1 CNOT1 NRCAM IGFN1 EPB41L4B OR10H2 POTEC AP1M2 OR5H1 TMEM203 MDC1 DNAH7 FBXO40 SV2B PCDHB10 MEAK7 MROH2B MAN2B1 HAVCR2 RFPL3 PTH2 TPTE2 SNX4 ZNF208 ARHGAP23 DNAH9 SLC5A7 OBP2B EIF3L DRD5 ABHD17A PCMTD1 LRRC74B IFT74 GLRA2 ETV4 CTTNBP2 FCRL4 ZBTB7B IGF2R ERF PSG1 MUC19 BCAS1 FCRL1 IFNA10 SMAD2 SOCS2 SLTM PTTG1 ANKRD36 GALNT9 CLCNKA COX10 MFSD12 WHAMM CNOT10 TCHP GOLGB1 PIWIL1 HSPA6 GOLGA8K ROR2 DUSP26 LAMB1 TRIM49C NPHS1 SCN2B OR2L8 OR13C2 POTEI GOLGA6L4 ZDHHC11 ASH1L NBPF1 MAP6 PCDHGA3 DSP PIGV ERCC3 SPOP OR10G7 PRDM9 IRF7 NUTM2A HIP1 CEP126 BMP2K RANBP2 GAB2 OR2L3 TRAPPC4 CNTNAP3 HRNR KMT2C SI LRRC37A3 MUC5B GTF3C3 ZNF7 NBAS MIER1 MACIR CSNK1G3 PCDHB2 FKBP9

Column: mmc7.xlsx-Case_6-target_gene
Genes (66): PPIAL4A TDRD6 KRTAP9-2 NPIPA5 TPSAB1 PAX2 FRG2B ACVR1C ITPR2 USP18 AQP10 KRT6C STK35 ZNF175 ANKRD36 OR2T33 FRG1 SLC25A52 OR11H2 CDHR5 OR6B2 POU4F2 TPTE2 MICU2 IGFN1 MUC12 SIMC1 SLC35G5 CELSR2 USP8 KRT8 FAM153A CCDC138 GLRA2 UBE2E1 FOXM1 DMD ZNF181 VNN2 NBPF12 KCNC4 PRSS56 PRAMEF1 RABEPK EPHB6 RADIL SORBS1 FHIP2A DNAH2 PCMTD1 CELA3B KMT2D OR4C6 CELA1 SDK1 ABHD17A KRTAP4-7 H2BC14 NBPF14 NBPF3 NPAP1 RPL11 TENM1 FUT3 LGALS9C LILRB4

Column: mmc7.xlsx-Case_6-Gene_refGene
Genes (89): PRAMEF1 NBPF10 KRTAP9-2 PCMTD1 FHIP2A TDRD6 SPRR2E WTAP ABHD17A DMD TPTE2 NBPF12 EPHB6 SLC35G5 POTEE FRG1 SIMC1 LILRB4 CTAGE9 SLC35A1 FOXM1 ANKRD36 NBPF8 KCNC4 SORBS1 RPL11 PIEZO1 TENM1 CELA1 ACVR1C LGALS9C MYH7 NBPF3 POU4F2 SLC25A52 NBPF11 OBSCN OR4C6 TTN PRB2 H2BC14 HRNR NPAP1 FRG2B PRSS56 CDHR5 OR6B2 CELSR2 DNAH2 AQP10 CYP2A6 SDK1 ZNF175 MUC12 OR2T33 CYP11B1 USP18 PAX2 RABEPK HEXA KRT8 ZNF181 STK35 UBE2E1 NDUFV2 ZFPM2 MUC5B RUBCNL ECE2 OR11H2 ITGA5 VNN2 KMT2D ITPR2 KRTAP4-7 CELA3B RADIL SLC35G6 NCF2 FAM153A GLRA2 FUT3 USP8 TPSAB1 KRT6C IGFN1 NPIPA5 MICU2 CCDC138
